Paper: PMC9945104
Source: Rummagene, which extracts columns of genes from supplementary tables. Genes are given as human symbols even where the study used another organism, and not in the table's order.

Column: Table_2.docx-0-NMRGs; Table_2.docx-0-Ensembl_ID
Caption: Genomes database (has00760). The detail of the NAD+ Metabolism-Related genes is shown in ( **Supplementary Table S2**)  Click here for additional data file
Genes (40): NT5E NADK NT5C3A NAPRT NNT NMRK1 NMRK2 NADK2 PNP NMNAT1 PTGIS NMNAT3 PARP4 PARP6 NT5C2 NAMPT RNLS NAXE NT5M SLC22A13 PARP14 BST1 NADSYN1 QPRT ENPP3 ENPP1 PARP9 PARP16 NMNAT2 NNMT PARP8 NAXD PARP10 CD38 NT5C1A CYP8B1 AOX1 NUDT12 PTGS2 NT5C

Column: Table_4.docx-0-Protein; Table_3.docx-0-Name
Caption: hematoxylin, followed by cover glasses mounting. The details of primary antibodies are shown in **Supplementary Table S4**  Click here for additional data file
Genes (6): NAPRT PARP9 NMNAT3 PARP6 CD38 NADK
